Gene lists read by software from the paper's tables and supplementary files (Rummagene). Names were converted to human gene symbols, whatever the organism studied; row order is not kept.

Genes (11): WNT3 ARHGAP27 ZBED11 CDKL2 TTC19 NDUFAF2 CRHR1 GBA1 CCDC62 STK39 DGKQ
Column: aging-16-205444-s013.xlsx-Sheet1-Unnamed_1

Genes (78): SCARB2 RNF40 NUP42 LRRC37A2 FUS GAK CD38 LZTS3 IDUA ORAI3 IGSF9B NDUFAF2 ZBED11 ZNF646 EFNA3 STK39 STX1B LRRC37A MAPT PHKG2 ADORA2B PRSS53 ZNF668 BTNL2 VPS37B ZSWIM7 PLEKHM1 NMT1 ARL17B KLHL7 SH3GL2 FBXL19 KANSL1 FMNL1 ARL17A PRSS36 HLA-DQB1 SPPL2C RIT2 TTC19 LAMP3 VKORC1 GBA1 HIP1R STX4 ARHGAP27 SLC26A1 CRHR1 ADAM15 TMEM175 FAM47E CCDC158 EFNA1 HSD3B7 CDKL2 MMRN1 NSF SETD1A ENTREP3 ERCC8 RAB29 CFAP119 DYRK1A GPNMB SNCA WNT3 KAT8 CCDC62 DDRGK1 BCL7C SRCAP NCOR1 DGKQ TMEM163 SSR2 MALSU1 PRR14 NUCKS1
Column: aging-16-205444-s014.xlsx-Sheet1-Supplementary_Table_15_Full_results_of_TWAS_using_SNP_expression_weights_from_JTI_for_PD_risk_across_22_tissues_PD_MTAG; aging-16-205444-s014.xlsx-Sheet1-Unnamed_1; aging-16-205444-s023.xlsx-Sheet1-Supplementary_Table_24_Comparison_of_TWAS_results_from_PD_MTAG_and_PD_GWAS; aging-16-205444-s023.xlsx-Sheet1-Unnamed_1

Genes (53): VPS37B GBA1 PRR14 ORAI3 KAT8 KANSL1 SLC26A1 RIT2 EFNA3 STK39 DYRK1A ARHGAP27 KLHL7 MALSU1 ZBED11 NDUFAF2 PHKG2 NUCKS1 SETD1A BCL7C FUS ERCC8 STX1B LAMP3 ADORA2B SSR2 NMT1 DDRGK1 STX4 PRSS53 WNT3 SH3GL2 BTNL2 CRHR1 ADAM15 DGKQ ZNF668 LZTS3 FBXL19 IGSF9B ARL17B NSF PRSS36 EFNA1 CCDC158 HLA-DQB1 CCDC62 CDKL2 TTC19 ENTREP3 ZNF646 SRCAP NCOR1
Column: aging-16-205444-s015.xlsx-Sheet1-Unnamed_1

Genes (26): IDUA VKORC1 SNCA CFAP119 FAM47E LRRC37A2 RNF40 ZSWIM7 HIP1R MAPT NUP42 HSD3B7 GAK CD38 PLEKHM1 FMNL1 SCARB2 SPPL2C GPNMB TMEM163 MMRN1 RAB29 ARL17A ERCC8 TMEM175 LRRC37A
Column: aging-16-205444-s016.xlsx-Sheet1-Unnamed_1

Genes (630): SPN MCCC1 LY6G6C WDR46 TTLL6 SETD1B CFB PKLR PBXIP1 WHR1 CYP21A2 LY6G6D CCT3 LRRC37A2 GON4L MAGEF1 ARL6IP4 SEMA4A VWA7 C2 FMNL1 PLCD3 LRRC46 ZNF48 YEATS2 NEU1 RHOF PHKG2 B3GNT4 SNCA ADAM15 CFAP251 PYY PRRT1 ENTREP3 ZNF688 SPNS1 HLA-DQA2 PBX2 TMUB2 HERC5 CACUL1 KLHL7 SCN7A CCNI ACMSD ARHGEF11 RUSC1 BRD2 DPM3 SLC26A9 GPSM3 CPLX1 SHC1 DIABLO UBXN4 MTMR7 VPS37A INSRR LRRC75A TNF ALDOA CXCL11 SEPTIN11 UVSSA MTX1 DCST1 JAM3 CCDC92 PYGO2 KNTC1 CPEB2 MAPK3 B3GAT1 KRTCAP2 SFXN4 SOWAHB PRRC2A KIFC1 ZNF843 GTF2H3 CCSER1 TMEM271 AGER IPO11 NFASC MRPL1 LAT CNTN2 FAM3D GBA1 DCST2 SLC39A1 RPRML COX6A2 TMEM175 SP4 DGKQ MCM6 CKS1B PMP22 SMG5 KIF18B MICB HSD3B7 B3GALT1 FBXL19 DNAH11 KLHL41 FUS GRN PDZRN4 KANSL1 HOXB7 ZNF668 OGFOD2 NOSTRIN NSF CLIP1 HEXIM1 GPANK1 UBB GAPT PPHLN1 TRA2A DENR KAT8 SCAMP3 FLAD1 TCF19 UBTF RNF34 ABCB9 CD38 ATF6B THBS3 TMEM79 TBC1D10B SLC2A13 ERCC8 CHRD PCM1 ZNF732 SLBP TPM3 LRP2 MSH5 EIF3A MCF2L2 SSR2 SLC25A44 PLK2 SCN9A SULT1A3 HSPA1B LMNA MICA MPHOSPH9 ARL17A MPRIP SPPL3 CORO1A STK39 BGLAP MAZ DARS1 NPIPB12 ANAPC5 NCAPD3 TEKT3 VWA5B2 SNRNP35 NCOR2 RGS10 HESX1 REN ABHD6 SLC44A4 IGSF9B SCRN2 HSD17B8 POU5F1 MGAT5 PM20D1 PDHB ATP11B PRSS36 HIRIP3 CCDC144A ZBTB7B ASPHD1 RING1 KPNB1 VKORC1 MVP BTNL2 ELK4 THPO B3GNT5 C6orf47 ZNF785 PRSS53 ATP6V1G2 SLC49A3 CLCN2 IGF2BP3 RPP14 CFAP119 ZDHHC2 EIF2B5 KLHL6 SKIC2 ANXA3 INPP5F TMEM265 SPATA19 KIF21A SP6 IL17RD C4A HLA-DOB PYDC1 SLC41A1 SEC23IP ACAD8 MPIG6B VPS33A NTM GLB1L2 EIF4G1 TMCC2 MRPL10 ZBTB12 RIT1 ALG10B SPON2 USO1 SRCAP NCR3 PNPO CDIPT RBBP5 ITGAX HOXB5 SETBP1 FGF20 FLNB SLC25A39 CTF1 STEAP1B FBXL5 P2RX7 SULT1A4 ZNF747 EIF2B1 CDCA7L HSPA1L ZNF721 ZNF771 NANOS1 CNTN1 BLACAT1 PARL DDX39B LY6G5B PPT2 CLIC1 EPHB3 FAM107A FGFR3 MAP6D1 BST1 HLA-DRB5 BCL7A PSMD9 SLMAP ZNF689 SNRPE CDK18 PEAR1 C16orf54 HLA-DQA1 NUP54 BCL7C ARHGEF2 ATP5F1A NPIPB13 TBC1D26 ATP8B2 PAQR6 C1QL1 KLHDC8A METTL5 EFNA1 FGFBP2 C4B PSORS1C1 PROM1 CDKL2 CAMK2N2 ZFYVE28 TOMM7 GJC1 EFCAB13 HOXB3 GOLT1A EIF3C PRR14 SEPHS2 KHDC4 CLK2 TACC3 FDPS ZNF287 ATP5ME CENPV PLEKHA6 BBS5 GDPD3 NFKBIL1 G6PC2 ORAI3 CNOT7 TVP23C ARMC5 FGFRL1 TMEM120B ZRANB3 EIF3CL ASPNAT ODAPH SP2 CDRT4 PRRT2 SULT1A2 ZNF764 SLC14A2 INO80E GLB1L3 LEMD1 ZBTB22 TIAL1 ZSWIM7 ABHD16A TBKBP1 MAEA GOSR2 HCAR3 CSNK2B DXO PDE12 DSTYK DCUN1D1 CCDC158 UBE2Q1 HOXB8 EHMT2 ACOX2 RNF40 ZG16 TBX6 TTC24 PAGR1 EPG5 FAM204A SLC39A7 ABCC5 YPEL3 GLMP PITPNM2 IDUA TMED2 SPATA32 ITGAL MDC1 NUP210L DVL3 SBK1 RHBG ZNF286A EFTUD2 THYN1 RAB29 NPIPB7 MORN3 DNASE1L3 MICU3 HCAR1 UBC SLC7A2 RPS27 SMIM15 TRIM16 EGFL8 ZNF718 PMVK ITGB3 BOLA2B VARS1 RNF212 TLCD3B KIF22 LST1 HLA-DQB1 GALNT3 SLC14A1 ITGAD SLX1A CCDC126 SLX1B SH2B1 CCDC62 QPRT DHRS9 WNT9B ART3 RNF5 TMEM219 PPEF2 MYL5 HLA-DRA STX4 PPP4C DCTPP1 COPS3 RAB3GAP1 KCTD6 TCTN2 MSR1 FHIT STBD1 NFATC2IP BCKDK EFNA4 C1QTNF7 RILPL1 YY1AP1 OSBPL7 KCNN3 SCARB2 TMEM81 IL6R PSMB8 TMEM129 DDX55 CCNT2 APOM SOX2 TMEM132B POLN CC2D2A TP53TG3D PRSS8 RXFP4 ELOVL7 CXCL13 STX1B DNAH10 DOC2A WNT3 GRK5 KCTD13 PCGF3 PRDX3 TAP2 HLA-DRB1 ZNF267 NPEPPS KDM2B TBX21 EFNA3 PDE4D CDC27 SETD1A PDGFRL NDUFAF2 SLC50A1 MALSU1 CXCL9 TAPT1 SEZ6L2 ARL17B P2RX4 HYCC1 CD2BP2 SYT11 CFAP20DC MEF2D MSTO1 LTB TMEM163 OPCML TAOK2 ALG3 ZNF768 BAG6 ZNF664 GPRIN3 PLEKHM1 HLA-C LAMTOR2 ADORA2B NOTCH4 PIGL ZBED6 ZBED11 ZNF646 HPD FRAS1 LRRK2 PXK FBRS SAPCD1 LSM2 CCNG2 MAP3K14 TIGD2 NAT1 PPP1R15B NUCKS1 RAB25 NTRK1 FKBPL AGPAT1 NAAA CPNE8 CRHR1 TRIM72 KMT5A GATAD2B LY6G5C TRPV2 ATP6V0A2 ZCCHC8 CDK2AP1 GPNMB DAP3 NUP42 LRRC43 SEPTIN1 HCN3 MUC1 VARS2 ZNF624 CNOT6L WDR11 BOLA2 PPIG PMF1 MTRFR DENND10 MAPT SULT1A1 SLC45A3 NPIPB11 AIF1 ATXN7L3 STH MTUS1 CSRNP3 ARHGAP27 NCOR1 TUFM LRRC37A TNXB MYL11 HIP1R ORAI1 SYT4 RSRC2 ABCF3 TTC19 PDE6B VPS37B GAK DCAKD VPS26B LAMP3 TNFRSF13B CAMKK2 RILPL2 NELFE CERS6 SLC60A1 NMT1 MMRN1 ACBD4 MLXIP SBNO1 SCARB1 TSACC NAP1L5 DDAH2 NAXE PLPP4 PSORS1C2 UBQLN4 FAM47E TRIM46 SH2D2A NUAK2 SLC26A1 HLA-DPA1 NFE2L1 SPPL2C HCAR2 IKBKE CDK5RAP3 LRRN2 HLA-B CTBP1 MLEC HLA-DQB2 SHROOM3 BAG3 KLHL24 HLA-DOA PRLHR HEXIM2 RIT2 COL11A2 HLA-DMB SPC25 MCMBP MYL4 FBXW10B ASAH1 DEPDC1B XIRP2 ABCD2
Column: aging-16-205444-s017.xlsx-Sheet1-Supplementary_Table_18_Fine-mapping_of_causal_gene_sets_FOCUS_of_PD_MTAG_summary_statistics

Genes (630): FAM47E PDE12 ART3 YY1AP1 CDIPT CPNE8 COX6A2 RHBG PDZRN4 MCF2L2 ATP5ME ODAPH UBC ANAPC5 C16orf54 BCL7C PYGO2 NFE2L1 GPANK1 RNF34 TMED2 TMEM265 CCT3 LY6G6C MALSU1 RXFP4 ZNF764 SEMA4A SULT1A1 QPRT C4A SEC23IP SH2D2A PLEKHA6 ARL6IP4 ZRANB3 VPS37A SYT4 UBE2Q1 FAM204A ZFYVE28 RHOF ARHGEF2 BCKDK HOXB5 MRPL1 PRSS36 UBQLN4 VPS37B CKS1B EPHB3 G6PC2 IDUA LRRC46 NCOR2 OSBPL7 WDR11 SULT1A4 POLN USO1 NFKBIL1 ZNF843 ADORA2B UVSSA SP4 SLC39A7 TTLL6 PLCD3 HOXB7 FUS MTUS1 MRPL10 HEXIM1 SLC44A4 TRIM72 SEZ6L2 GLMP MAPT SBNO1 LRRN2 GOLT1A HLA-DOA RPRML TOMM7 JAM3 CXCL13 HEXIM2 DNASE1L3 WDR46 SETD1B BLACAT1 MSH5 CDCA7L ARMC5 KAT8 RAB3GAP1 SOX2 SEPHS2 RUSC1 SMG5 TBX21 EIF4G1 LRRC75A SHROOM3 SFXN4 TMEM175 ZNF747 MDC1 CORO1A WNT3 DAP3 MCMBP RAB25 SLC26A1 PBXIP1 HSD17B8 DSTYK INSRR ALDOA ZBTB7B ZNF688 PRLHR DCAKD SAPCD1 PDE6B NELFE ALG10B SOWAHB SYT11 KIFC1 LY6G6D CCSER1 TRIM16 SLC49A3 HIP1R GTF2H3 POU5F1 ZNF646 VPS26B MORN3 MSTO1 TMEM271 INPP5F DARS1 TBC1D26 STEAP1B EGFL8 ACBD4 PNPO C6orf47 SPN SETBP1 GAPT NUP210L RBBP5 NPEPPS CFAP251 MICU3 SBK1 CNOT7 DXO DNAH10 NCR3 B3GAT1 SCRN2 ITGAX ATP8B2 TMEM120B HCAR3 SCARB2 CFB ITGB3 MPIG6B ASPHD1 C1QTNF7 ZBED6 KIF18B THBS3 DVL3 FBRS ZNF785 LRRC43 HLA-DPA1 ZG16 PKLR IGF2BP3 BOLA2 PYY GLB1L3 SKIC2 ZNF286A ATXN7L3 CCNI ARHGEF11 CCDC144A BGLAP BCL7A TMUB2 PRRC2A CLIP1 TRIM46 DGKQ CENPV NPIPB13 CXCL11 MGAT5 KLHL7 CPEB2 VARS2 HSPA1L CD2BP2 HLA-DQA1 MTX1 THYN1 FGF20 NDUFAF2 ORAI3 CSNK2B HERC5 TRPV2 IGSF9B FAM107A PPP1R15B KRTCAP2 SPATA19 ZNF689 TMEM163 NPIPB7 PSMB8 SNRPE PDHB PAGR1 PARL MYL5 KIF22 MVP PSMD9 TCTN2 LRP2 CCDC158 EFNA3 NAAA FGFRL1 FBXL19 GPNMB SPNS1 KDM2B ZBTB22 PDGFRL ZNF768 YPEL3 RIT1 HLA-B CLCN2 LAMTOR2 DCST1 HLA-DRB5 NANOS1 TMCC2 EFCAB13 PLPP4 KCNN3 RNF212 TAOK2 SLC2A13 HPD HLA-DQB2 MLXIP AGER ARL17A CYP21A2 KNTC1 NEU1 THPO CNTN1 GALNT3 ZDHHC2 SCN9A IKBKE ACMSD SPC25 CACUL1 PLK2 RGS10 SULT1A3 TTC19 ZNF48 EIF3C CFAP119 MICA ZBED11 CHRD KIF21A ZNF732 GPSM3 ATP5F1A FLAD1 STX4 CDK18 MLEC SLC25A39 STK39 MSR1 BTNL2 PAQR6 FBXL5 LRRK2 ATP11B SMIM15 FGFR3 RPS27 KCTD6 DCUN1D1 UBXN4 BOLA2B LMNA NOSTRIN LY6G5B DOC2A LY6G5C CFAP20DC NPIPB11 CD38 ZNF721 MEF2D ELK4 SLC26A9 RFLNA ZNF624 SCAMP3 MMRN1 BAG6 SLX1A ATF6B MYL4 REN NSF DNAH11 GATAD2B KLHL24 FLNB FGFBP2 FRAS1 MCM6 TMEM81 CCDC92 BBS5 CLIC1 GBA1 MYL11 SLC60A1 PSORS1C2 CPLX1 HESX1 MTRFR CCNT2 C2 APOM SLC14A2 ACAD8 RILPL1 LSM2 STH RNF40 KLHL41 TSACC SLC14A1 GON4L NCOR1 WNT9B SLC41A1 PPHLN1 CTF1 CLK2 SSR2 TMEM129 DENND10 NOTCH4 DHRS9 ADAM15 PITPNM2 HOXB3 FKBPL NMT1 ARL17B PRRT2 C1QL1 DIABLO NTM COL11A2 ZNF718 B3GNT5 MAP3K14 EFNA1 RAB29 SP6 PRSS8 PPT2 ITGAL STX1B FDPS TP53TG3D ZNF287 ZNF771 SULT1A2 BAG3 GDPD3 CNTN2 RIT2 DDAH2 CDK5RAP3 TRA2A DCST2 ERCC8 IPO11 ARHGAP27 TMEM132B PPEF2 NUAK2 PCM1 EFTUD2 ZNF267 VWA5B2 TACC3 BRD2 TMEM219 EIF2B1 ORAI1 ZBTB12 MCCC1 GPRIN3 SNRNP35 FHIT SPON2 PYDC1 DENR HOXB8 CCDC62 KCTD13 RNF5 MAEA ABCC5 ATP6V0A2 ASAH1 RPP14 CERS6 ENTREP3 HLA-DQA2 SLC25A44 SETD1A TUFM PMF1 ITGAD CDK2AP1 MPRIP KMT5A LTB SLC7A2 EIF3CL VWA7 PLEKHM1 VPS33A P2RX7 HCAR1 PRRT1 LAT KPNB1 DCTPP1 DDX39B GAK GRK5 AIF1 EFNA4 FMNL1 FBXW10B TCF19 WHR1 PM20D1 HCN3 TBC1D10B ABHD16A NTRK1 PIGL YEATS2 TIAL1 GJC1 ABCF3 OGFOD2 NCAPD3 ZNF664 CC2D2A OPCML NUCKS1 MPHOSPH9 HSD3B7 STBD1 SCARB1 EIF2B5 COPS3 DDX55 TIGD2 B3GALT1 PPIG HYCC1 NFASC VKORC1 PPP4C KANSL1 CDRT4 CCNG2 SPPL3 ASPNAT SLC50A1 NAP1L5 SEPTIN11 SPATA32 HLA-DOB EPG5 P2RX4 PMP22 EIF3A MICB SRCAP FAM3D TNFRSF13B TNF SLC45A3 SP2 SCN7A CSRNP3 TPM3 NAXE MTMR7 SNCA TAP2 KLHL6 SLX1B AGPAT1 IL17RD SH2B1 SLMAP HLA-C PDE4D ZCCHC8 ALG3 ELOVL7 CAMKK2 IL6R GOSR2 UBB CCDC126 SHC1 MAGEF1 PHKG2 HLA-DRA TBX6 LAMP3 EHMT2 GRN XIRP2 PROM1 KHDC4 TBKBP1 ABCB9 MAPK3 TAPT1 RSRC2 BST1 TNXB LRRC37A2 ZNF668 TLCD3B TMEM79 ATP6V1G2 PCGF3 HCAR2 DPM3 RING1 SEPTIN1 MUC1 B3GNT4 MAZ NUP54 NUP42 PXK TTC24 METTL5 INO80E CNOT6L HLA-DQB1 SLBP ABCD2 PMVK PRR14 SLC39A1 HLA-DMB LEMD1 C4B HSPA1B SPPL2C CAMK2N2 PRSS53 TEKT3 CRHR1 VARS1 MAP6D1 ANXA3 GLB1L2 NAT1 TVP23C RILPL2 LRRC37A CXCL9 HIRIP3 CTBP1 PBX2 ZSWIM7 LST1 NFATC2IP PSORS1C1 PRDX3 ABHD6 UBTF HLA-DRB1 ACOX2 CDC27 CDKL2 DEPDC1B KLHDC8A PEAR1
Column: aging-16-205444-s017.xlsx-Sheet1-Unnamed_1

Genes (15): FBXL19 STK39 ZBED11 WNT3 EFNA3 IGSF9B ENTREP3 DGKQ ARHGAP27 LAMP3 HLA-DQB1 NDUFAF2 CDKL2 CCDC62 ADORA2B
Column: aging-16-205444-s018.xlsx-Sheet1-Unnamed_1

Paper: PMC10866412 (part 2 of 2)
